Gene lists read by software from the paper's tables and supplementary files (Rummagene). Names were converted to human gene symbols, whatever the organism studied; row order is not kept.

Genes (18): CAMK2N2, DCUN1D4, FUS, GAP43, GPR85, KIRREL1, MEAK7, MEF2D, MRPS15, OPTN, PRRT1, REM2, RXYLT1, SCAF1, TAB1, TUBB, UPF3A, ZC2HC1A
Column: 41597_2025_6073_MOESM5_ESM.xlsx-Final_diffSplice_dec21-Gene_name

Paper: PMC12623869
